Source: Rummagene, which extracts columns of genes from supplementary tables. Genes are given as human symbols even where the study used another organism, and not in the table's order.

Genes (65): BCLAF1, GABPA, FOS, WRNIP1, ZBTB33, MXI1, ELK1, USF1, SMC3, JUND, MAZ, PBX3, BCL11A, BATF, CEBPB, MAX, SPI1, FOXM1, SRF, RAD21, POU2F2, PML, IKZF1, MYC, RELA, ATF2, ZNF143, TCF12, ETS1, PAX5, SIX5, EGR1, E2F4, NRF1, BHLHE40, TCF3, SP1, MEF2A, ELF1, NFIC, STAT3, RUNX3, EZH2, TAF1, RFX5, MEF2C, SIN3A, CHD1, TBL1XR1, NFYB, ZEB1, POLR2A, BCL3, IRF4, TBP, USF2, STAT5A, EP300, CHD2, CTCF, REST, NFATC1, YY1, EBF1, MTA3
Column: 41598_2023_46415_MOESM3_ESM.csv--factor
Caption: Supplementary Table S2

Paper: PMC10625640
